Paper: PMC6505524
Gene lists read by software from the paper's tables and supplementary files (Rummagene). Names were converted to human gene symbols, whatever the organism studied; row order is not kept.

Column: 41598_2019_Article_43426.nxml--Gene
Caption: was generated from RNA using the Maxima H minus first strand cDNA synthesis kit (#K**1**)  Oligonucleotide primers for quantitative RT-PCR analysis18SASCL2CCL24CCL25CHGACLDN18CLDN2DEFA5Haptoglobin (HP)IL37LGR5LYZMUC2MUC5ACMUC6MYCNLRP6OLFM4PCNASISMOC2TFF1TNFRSF25TP53ZO1
Genes (22): LGR5, PCNA, IL37, TNFRSF25, TFF1, TP53, MUC2, MUC5AC, MUC6, LYZ, CHGA, CCL25, ASCL2, SMOC2, OLFM4, SI, CCL24, CLDN18, CLDN2, DEFA5, MYC, NLRP6

Column: 41598_2019_43426_MOESM2_ESM.xlsx-RPKM_values-Supplementary_Table_S1_RPKM_values_of_472_genes_differentially_expressed_between_non-celiac_NC_and_celiac_CD_patients
Caption: downregulated and 181 were upregulated in CD compared to NC (Fig. 1b; Supplementary Table **S1**)  Supplementary Table S1
Genes (337): ALDH1A3, MSN, GREB1L, OLFM2, HOXB2, FAM222A, STEAP2, IL1R2, STYXL2, NTN4, DDX43, ENPEP, SPMIP5, ALDH1L2, SFTA2, CHST4, MUC12, SLC9A3, LY6D, LCT, SBK1, ZNF460, CCL25, TMEM150C, AMIGO2, ERICH2, RNLS, MAP9, DACT1, SMIM10L2A, HES6, ANKRD1, AKR1C2, THNSL2, ATG9B, APOL4, PHGDH, MXRA5, RBBP8NL, PXDN, PPP1R14A, ITGA5, SBK3, COL4A2, CLDN18, FERMT3, DEFA6, GLIS2, CERCAM, ARL9, LOXL2, DNAH12, BTNL8, OLFM4, NRP2, YPEL1, WIPF3, SRPX2, SULT4A1, SPOCK2, PCED1B, HUNK, REG1A, GSDME, KRT13, ACOX2, F2, KLHL5, SRMS, CHGB, CYP2D6, VSTM2L, DAPK1, ID4, ALPP, INSM1, GPRIN3, CXCL8, TTR, REG1B, RAB34, MYB, MUC7, GRAP, PGGHG, CADM1, CDKN2A, EHD2, DKK1, TFF1, TPSG1, TGFBI, GUCA1B, KCNK3, HOXA13, SERPINE1, DKK3, HOXA1, HOXA5, SLC38A11, COXFA4L2, UTS2, BICC1, RGL3, FBP2, LGALS9B, TUSC3, IZUMO1, ADRB2, SLC26A9, LTK, FFAR4, CFTR, NCF4, MLN, REN, FUT1, CLCA1, PSCA, KRT7, RUNX2, ADAM28, RGS11, ST3GAL6, ALOX15B, SPDEF, SPESP1, TSPYL5, RNASE6, LYPD2, SCEL, NRXN3, THSD4, SERPINA4, TPBG, SULT1E1, IL17REL, H1-3, TNNC1, SPOCD1, DPEP1, TMPRSS15, GSTA1, ZDHHC11, FABP3, NXPH4, C3, LGALS2, UTRN, REG3G, FKBP10, ABCC2, BPIFB1, PSAPL1, RGS5, RARB, RAB3B, TRIM71, OGDHL, SMOC2, NOS2, PTPRO, CKB, LIPC, LRRN1, THRB, TNNC2, CBX6, PLXND1, TIMP3, DLL1, AIFM3, GIP, ALPG, HPN, ZNF736, CNDP1, HOXB4, ODAM, LGR5, ADA2, GPX8, FGF19, OSMR, COL7A1, FGL2, PHYHIPL, ELAPOR1, SEMA3A, NLRP6, BST2, IKZF2, TFAP2A, GPRC5B, TFF2, RAI2, MEX3A, TPH1, TENM2, TNFAIP2, ARL4D, DSG3, ATP12A, MUC6, TRIM54, LGI4, LOXL4, NELL1, REG3A, FNBP1, SLC2A10, SP5, FER1L6, TEAD2, PRUNE2, CABP7, NREP, GC, PI3, SERPINA5, WASF3, RNF182, IGFBP6, INSC, CELF2, PITX2, THBS2, CAMK1D, KIFC3, CAVIN4, WTIP, GPC6, SESN3, ECHDC3, IGLON5, GALNT14, ASCL2, GREP1, MATK, ART3, HOXB3, OTC, VSIG2, MME, HOXB9, FOXL1, VTN, FSTL1, ITGB2, ROBO3, BCAT1, MUC5AC, SLC28A2, CEL, TOX, CCL24, IGF2BP1, CLDN6, ENTPD3, COL4A1, NRG4, CCN1, FOLR1, STMN3, PTPN13, NEU4, GPR15LG, HYAL1, ARHGAP4, S100P, CBS, CPS1, ZNF429, ITLN1, MUC5B, PADI3, GAST, NLRP2, TNC, SLC17A9, EIF1AY, VSIG1, PHACTR3, IFI27, KLK13, SST, UPK3B, HLA-DQB1, AQP6, CALB1, STEAP1, PCSK1N, APOA2, CBX2, GRAMD2A, HAVCR1, TGM2, CCDC196, ERO1B, BCAM, APOE, AFP, PRSS1, FARP1, ARID3A, LPL, SERPINI1, IRX2, SYCE1, PROSER2, LRRC26, LIN28B, ARHGDIB, NALF1, ATP10A, MDFIC, HOXB6, RETNLB, ZFY, TNFRSF25, OBP2B, H1-4, SYNPO2L, EPHB3, LCN15, DEFA5, HEPACAM2, SLC6A19, IL37, BATF, MUC4, TDRP, CAV1, ABCA1, KRT16, GASK1B, CIDEC

Column: 41598_2019_43426_MOESM2_ESM.xlsx-RPKM_values-Unnamed_1
Caption: downregulated and 181 were upregulated in CD compared to NC (Fig. 1b; Supplementary Table **S1**)  Supplementary Table S1
Genes (338): TGFBI, ZNF460, LOXL4, TFAP2A, PTPN13, ITLN1, LGI4, BCAT1, IL37, FER1L6, CADM1, ENTPD3, CEL, GC, BPIFB1, APOA2, LOXL2, HOXB4, C3, NALF1, DKK1, TRIM54, LIPC, IGLON5, ABCA1, FGL2, VSTM2L, PHGDH, PCSK1N, NOS2, OGDHL, ARID3A, PRUNE2, TDRP, FAM222A, CYP2D6, TNC, CFTR, GREB1L, PROSER2, RGS5, OTC, AFP, SST, AKR1C2, LGALS9B, SPMIP5, CBS, HAVCR1, GRAMD2A, SBK1, FUT1, SERPINA4, HPN, FERMT3, AIFM3, CCDC196, COL4A2, AMIGO2, ZFY, RFLNA, GPRIN3, PPP1R14A, IFI27, DLL1, OLFM2, IRX2, DPEP1, FKBP10, SCEL, EPHB3, SESN3, OBP2B, SBK3, TNFAIP2, GPR15LG, TPSG1, FGF19, ATP12A, TNNC1, GAST, WTIP, LGR5, BST2, HOXA13, HOXB2, FOLR1, ADAM28, KLK13, SULT4A1, H1-4, ACOX2, DACT1, ARHGDIB, MME, PRSS1, SEMA3A, VSIG1, FFAR4, ALPG, TPH1, FARP1, CPS1, SPESP1, RETNLB, FSTL1, GSDME, CLCA1, ODAM, SPOCD1, APOL4, CKB, PTPRO, SPOCK2, STMN3, HOXB9, GRAP, LCN15, FBP2, LY6D, DAPK1, GASK1B, BICC1, RNF182, HES6, CAVIN4, RGS11, ZNF736, LCT, CCN1, TIMP3, MAP9, CBX6, WIPF3, EIF1AY, TOX, CCL25, MYB, ROBO3, HOXB3, SRPX2, NELL1, DSG3, ALDH1A3, MDFIC, HYAL1, BTNL8, SRMS, TPBG, KIFC3, TFF1, VTN, IL17REL, LRRC26, MXRA5, TEAD2, SPDEF, COL7A1, NRP2, NLRP6, PI3, ATP10A, OLFM4, DDX43, THBS2, KCNK3, DEFA5, MUC5AC, ALPP, ART3, FABP3, TENM2, CELF2, METTL9, MUC5B, H1-3, CHGB, UTS2, S100P, RGL3, PSCA, THSD4, DKK3, STEAP1, ATG9B, NXPH4, FOXL1, SP5, SLC17A9, CBX2, GSTA1, CDKN2A, CLDN6, RAB34, PCED1B, ANKRD1, TTR, GLIS2, CXCL8, ABCC2, MUC6, HUNK, UPK3B, MUC4, LYPD2, THRB, INSC, ERO1B, LRRN1, APOE, RBBP8NL, SLC38A11, GPX8, ZNF429, COL4A1, BCAM, PLXND1, REG1B, PGGHG, NCF4, IKZF2, RAI2, GPRC5B, HEPACAM2, CNDP1, ALOX15B, SYNPO2L, RARB, PHYHIPL, KLHL5, SMOC2, ALDH1L2, CHST4, SFTA2, TNFRSF25, MLN, LIN28B, ARL4D, CALB1, PXDN, LGALS2, STEAP2, ADA2, NEU4, CAV1, NRXN3, BATF, OSMR, TGM2, KRT13, REG3A, SLC6A19, TMEM150C, YPEL1, ERICH2, MSN, HOXB6, CLDN18, PADI3, RNASE6, REG1A, NREP, DNAH12, EHD2, FNBP1, SLC28A2, CERCAM, GUCA1B, THNSL2, F2, TRIM71, ENPEP, MATK, REN, UTRN, GIP, IGF2BP1, COXFA4L2, SERPINI1, PITX2, MUC7, SULT1E1, TSPYL5, CAMK1D, TNNC2, LPL, REG3G, SERPINA5, CABP7, PSAPL1, TFF2, WASF3, HLA-DQB1, RAB3B, ARL9, INSM1, RNLS, ID4, MEX3A, RUNX2, SLC26A9, ARHGAP4, VSIG2, SERPINE1, CCL24, DEFA6, HOXA1, ST3GAL6, LTK, AQP6, TMPRSS15, GPC6, SLC2A10, IGFBP6, GREP1, KRT16, ITGB2, ADRB2, SLC9A3, CIDEC, ASCL2, TUSC3, GALNT14, NRG4, ELAPOR1, SYCE1, KRT7, NTN4, PHACTR3, MUC12, ECHDC3, IZUMO1, HFE, ITGA5, ZDHHC11, HOXA5, NLRP2, IL1R2
